Source: Rummagene, which extracts columns of genes from supplementary tables. Genes are given as human symbols even where the study used another organism, and not in the table's order.

Genes (43): ADGRG1, BATF3, CDKN1C, CKB, CLDND1, CLIC3, COCH, COL13A1, CST7, CTBP2, CYP4F22, FCGR3A, FEZ1, FGFBP2, FPR3, FUCA1, GFOD1, HES4, IL2RB, ITGAX, LLGL2, LRRN3, MAST3, MATK, MLC1, NKG7, NRG1, OSBPL5, P2RY6, PDGFD, PRSS23, RAP1GAP2, RGL1, RHOC, S1PR5, SASH1, SH2D1B, SIGLEC10, SPN, SPON2, STAB1, TBC1D8, TPPP3
Column: 1755-8794-3-29-S2.XLS-Supp_Table_2-Gene
Caption: environmental correlations between expression levels and smoking status. Our results, documented in Additional File **2**  Additional file 2Bivariate analysis results for the fifty most significant smoking-correlated transcripts. *Indicates there were multiple significant transcripts for this gene  Click here for file

Genes (278): ABCA2, ABCB1, ABI3, ACOX2, ACSS1, ADA, ADCY3, ADGRB2, ADGRG1, ADGRG5, ADRB2, AGAP1, AKR1C3, AQP3, ARHGAP4, ARIH2, ASGR1, ASGR2, AXIN1, BAIAP3, BATF3, BFSP1, BIN2, BMP1, BNC2, BTN3A1, C3, CACNA2D2, CANX, CASP5, CCDC106, CD160, CD247, CD300A, CD38, CDC42EP4, CDH23, CDHR1, CDKN1C, CHST12, CHST2, CKAP4, CKB, CLDND1, CLDND2, CLEC10A, CLEC5A, CLIC3, COCH, COL13A1, COLQ, CSGALNACT1, CST7, CTBP2, CTRC, CTSC, CTSL, CTSW, CX3CR1, CYP1B1, CYP4F22, CYTH4, DLG5, DMPK, DSC2, EBF4, EFHD2, ENTPD1, EOMES, EPB41L3, ETHE1, EXTL3, FAM110A, FAM53B, FASLG, FCGR3A, FCGR3B, FCRL6, FEZ1, FGFBP2, FGFRL1, FPR3, FUCA1, FUT7, GAB3, GAS6, GFI1, GFOD1, GFRA2, GNG10, GNLY, GPR160, GPR183, GPR55, GTF3C1, GZMA, GZMB, GZMH, HEG1, HES4, HMOX1, HSPA6, ICAM2, IGL, IL13RA1, IL18RAP, IL2RB, INPP4B, IPCEF1, ITGAX, ITM2C, KIF13B, KIFC3, KLRB1, KLRD1, KLRF1, KLRG1, KLRK1, LDHA, LGR6, LITAF, LLGL2, LMNA, LPAR6, LPCAT1, LRRN3, LYPD2, LYPLAL1, MAFG, MAP3K20, MAPKBP1, MAST3, MATK, MCTP2, MGST1, MITF, MLC1, MMP23B, MMP25, MOV10, MS4A7, MT-ND3, MT2A, MTARC2, MTHFD2, MTSS1, MXD3, MXD4, MYL6B, MYO15B, NCALD, NCAM1, NCF4, NDUFV1, NEURL1, NKG7, NME8, NRG1, NTNG2, OSBPL5, P2RY6, PAICS, PALLD, PCDH1, PCED1A, PDGFD, PDZD4, PGLYRP2, PHETA1, PHF19, PID1, PIK3CG, PKN1, PLA2G7, PLAAT4, PLAGL2, PLEKHF1, PLP2, PODN, PPP2R2B, PPP2R5A, PRF1, PRSS23, PTGDR, PTGDS, PTP4A3, PTPN6, PWWP2B, RAB11FIP3, RAB37, RAMP1, RAP1GAP2, RASGRP3, RASSF1, RFTN1, RGL1, RGS3, RHOBTB3, RHOC, RMDN3, RNASE2, RNASE4, RNF122, RPL22, RRAS, RUNX3, S100A12, S100A8, S1PR5, SASH1, SEC61B, SEMA6B, SERPINB2, SERPINF1, SH2D1B, SH2D2A, SH2D3C, SIGLEC10, SINHCAF, SLAMF1, SLAMF7, SLC1A7, SLC27A3, SLC39A9, SLC44A1, SLC44A2, SLC44A3, SLITRK4, SNTB2, SOX13, SPEN, SPN, SPON2, SSBP3, STAB1, STARD9, STK10, STMN1, STRIP1, SYTL2, TAF11, TAF6L, TBC1D25, TBC1D31, TBC1D8, TBCD, TCF7L2, TFDP1, TGFBR3, TKTL1, TMEM123, TNFRSF14, TNFRSF8, TPPP3, TPSAB1, TRA, TRAT1, TRG, TRIM69, TSEN54, TSPAN32, TSPOAP1, TTC38, UBALD2, UBE2C, UGCG, USP28, VCAN, VPS37B, VSIG4, WDR49, WLS, XCL2, YPEL1, ZBTB16, ZDHHC1, ZMYND15, ZNF567
Column: 1755-8794-3-29-S1.XLS-Sup_Table_1-Unnamed_0
Caption: genes, including two cases where three significant transcripts corresponded to one gene (GNLY and PID**1**)  Additional file 1Full details of the smoking-correlated genes significant at an FDR of 0.05. Includes gene information, correlation of expression with smoking and the allocation of each gene into the functional assignments and canonical pathways from Ingenuity Pathways Analysis described in Tables 1 and 2  Click here for file

Paper: PMC2911391
